Paper: PMC3000806 (part 1 of 4)
Source: Rummagene, which extracts columns of genes from supplementary tables. Genes are given as human symbols even where the study used another organism, and not in the table's order.

Column: pone.0014272.s008.xls-2h_TGFb-HGNC_Gene_Symbol
Caption: and 1932 genes (12 h). All gene identifier annotations and regulations are listed in **Table S1a**  TGF-β Signature. Listed are genes significantly regulated upon TGF-β stimulation: (a) NCE treatment, (b) siRNA treatment.(1.02 MB XLS)  Click here for additional data file
Genes (368): FURIN, NET1, CEMIP2, AQP11, MAP3K8, FST, HEG1, SLCO2A1, JUNB, STARD13, STARD5, TRIM47, PLPP3, SOWAHC, LFNG, SLC16A3, ANXA2R, RDH16, MEGF9, HAND1, FRAT2, MMP10, RHOV, IRX5, ZNF365, RPTN, PTPRB, FOSL1, DYRK2, PLAUR, IER3, PHACTR3, LAMB3, FBXO32, SKIL, SGK1, BAMBI, CD55, BNC1, SACK1A, MAP3K2, IGFBP3, HRK, FAM217B, RASL10A, TFAP2A, NBPF1, ABL2, NFKBIA, WNT4, IL1B, TLNRD1, BEX3, ECM2, TAGLN, HSF2, CCNG2, RGMA, ZCCHC14, CRACR2B, ITGA2, FERMT1, ZNF296, TGIF1, VIPR1, ARHGEF18, SLC7A6, BLOC1S2, CLCF1, F3, STX19, CDKN1B, MDGA1, GLS, FAM43A, AVPI1, ARK2C, CYP26B1, PEX13, NANOS3, HEY1, GNE, SERPINE1, S100A3, BCL3, ARID3B, ULK1, KRT16, CREBRF, FERMT2, STK40, CMTM3, PDIK1L, KCTD11, KLK6, RGS12, F2RL1, HOXA5, HS3ST2, CHAC1, BIN1, DMRT2, ELF3, TNFAIP8, PFKFB3, UPP1, ETS2, BMAL1, SMOX, JAG1, C3orf52, CHST15, GABARAPL1, ZSWIM4, XBP1, WDR91, DCBLD1, OTX1, CXXC5, CDKN1A, PROSER2, LYPD1, HAS2, SERTAD4, SEMA3A, CYP24A1, PNMA1, ALOX5AP, WNT3, IRX3, WNT5B, ADRA1B, MAP3K9, KANK4, SEMA6D, TSC22D2, CEBPD, KDM6B, CCND1, OVOL2, IFIT2, SH3RF1, TNFRSF10B, METRNL, NGF, ADRB2, SERPINE2, GADD45A, LBH, SNAI2, SESN2, JUN, LIPG, GALK2, FSTL3, EDAR, PTGS2, ZBED2, MAFF, OSR2, ADM, FOXD1, LRCH4, RYBP, TPM1, LARP6, OVOL1, CAPRIN2, HILPDA, ASAP2, BHLHE40, TGM2, ZFP36L1, FUT4, CITED2, MYADM, MMP9, CST6, PROC, BLID, CPEB3, WNT7A, LPAR5, MYC, CCNA1, TMC7, COL16A1, ZFP36L2, TSC22D1, MN1, EGR3, NAV2, COMP, DLL1, CYP27C1, OSBPL7, PRMT2IP, FLRT3, MT1F, HIC2, ADAM19, FGD3, FAM20C, SIAH1, MYEOV, PHLDA1, TSHZ3, THBS1, SPSB1, DLC1, PIM1, HBEGF, TENT5A, ENC1, PILRB, RUNX1, HEY2, TOM1L2, FOSB, DUSP6, SMAD7, VASN, RGS2, CYP3A5, STAT2, ZNF30, GJB6, TNFRSF12A, CCM2L, SMAD6, EFNA1, DAAM1, PFKFB4, CCN1, ARID5B, LRRC8A, ERRFI1, PHLDA2, TNS4, TMEM88, MAP3K4, WNT11, MT1E, RHPN2, SOX18, CGB1, IVNS1ABP, IRX2, CLDN8, ANGPTL4, CDK5R1, CCN2, DLX5, PDLIM4, SOX9, PLEK2, HSPA12A, RIPK4, ZNF816, DUSP4, CNTNAP3B, FNDC11, LPIN2, ATOSB, TXNIP, IL11, IGSF9B, MAFB, PTHLH, EGR2, KANK2, BMF, INSIG1, GJB2, SERTAD1, HAS3, UBASH3B, TRIB1, ERBB3, SCHIP1, SPRY4, INTS6, ARRDC2, BNIPL, AKR1C2, CEMIP, PRDM8, TIPARP, LRRC8E, ELF4, MMD, VAV3, PDGFB, GADD45B, GBP6, ARID3A, ABTB2, INAVA, SAMD11, TSPAN4, FAM170B, DACT1, TRIM56, STX11, CGB5, TUFT1, IL1A, KRT80, LRRC8C, VMP1, AEN, CHST3, CCDC120, ATF3, ZSCAN2, PRRX2, DENND2B, KLF5, VAMP1, COL1A1, HES6, LEMD3, TNFSF10, LAMC2, DIPK2A, SLC45A4, HYLS1, VEGFA, P2RY2, IRF2BP2, LCAT, BCAR3, PHLDB1, BMP2, DST, PLAU, CSRNP1, MPZL2, CCDC51, NEDD9, HES1, FGD2, ACKR3, RND3, KLF4, SUSD6, PPP1R13L, PDGFA, RARA, DNAJB6, ITPRIP, SERTAD2, SYBU, CXCL8, RAB40B, PHC2, MCL1, CDKN2B, PRR15L, SMN1, MXD1, MAMDC2, PLEKHF1, PGM2L1, COL9A2, LAMA3, CYTH1, PMEPA1

Column: pone.0014272.s008.xls-4h_TGFb-HGNC_gene_symbol
Genes (635): CRABP2, PLEKHA7, AHR, FAM20C, ADHFE1, SLC7A11, SMTN, SOWAHC, DEFB1, TYSND1, HAND1, ABTB2, IRX3, RPTN, FLRT3, TFPI2, CCDC32, PNMA1, TNFRSF21, TSHZ3, SLC29A3, HERC3, RASSF5, ATP6V1B1, VIPR1, EPN3, TRIM52, SASH1, KLF10, ZBED2, DHDH, SLFN11, PDE7A, ITGA2, NTF3, LYPD6, RNF152, FAM53B, MSC, DBP, TPRN, UAP1L1, TLR5, CYP26A1, TGFBR2, CYP26B1, PTGS1, CD14, AGO2, DCBLD1, PPP1R13L, CCN2, CNKSR3, AKAP13, FST, BAMBI, IFIT1, ITGA10, ZFP36L1, CLEC2A, IFNE, CA2, PARP8, MPPED2, LCE3E, ADGRF4, C3orf52, MEGF9, NET1, NACC2, LPCAT2, TMEM135, TUBA4A, HOXA5, HSPA4L, STARD5, NCOA7, IGFBP3, HSPB3, MMP10, CRACR2B, ZBTB17, UST, ACKR3, ACVR1, RAB40B, IL1B, NGB, COQ8A, NAB2, SOX4, IGSF9B, FRMD6, FLRT2, TPST1, ACOT11, COMP, SRGAP1, BAIAP2L1, SEMA4B, VEGFC, DAAM1, TNFAIP2, RAB30, RASSF9, FHL2, IL11, GTF2IRD1, GTF2I, ID2, SACK1A, VWF, TESK2, APCDD1L, ALDH3B1, JUN, TSPAN4, SRGAP3, SLC20A2, IL7R, SLC16A9, MAMDC2, CDK5R1, CYP3A5, MN1, TNNI2, SERTAD1, MYO1E, ATL1, ECM2, WNT5B, ITGB6, SERTAD2, NRG2, TNFRSF11B, PDZD2, UBASH3B, SOX18, TMEM154, LHB, GRB7, MMP1, CERS6, VASN, PDZK1, SPHK1, CAVIN2, C1orf74, HCAR3, TNFSF10, RWDD2A, NMRK1, FGFBP1, RALGDS, HAS2, PMEPA1, PRSS23, ADAM19, TRIM56, DOCK8, NGEF, MICB, WNT7A, CYP4F3, LAMC2, NEDD9, OAS1, EGFL6, SERPINE1, CREG2, MT1F, PPP2R2B, KLK7, ADAMTS1, C9orf152, OTUD1, BHLHE40, LRIG3, CDKN2B, EPHA4, NFRKB, CYREN, ITGA5, MBOAT2, LHX6, LDLR, GLS, PCED1B, SLC47A2, FERMT1, UPP1, FANCE, GRB10, ZNF165, MT1G, HCAR2, VSNL1, COL5A1, RGS2, TRIM22, MICAL2, ATXN1, HPSE, CEMIP, SEMA3C, SERPINI1, PRPH, AOPEP, ZNF395, PRKCA, SGPP1, SKIL, FSTL3, ELMOD1, ST6GALNAC5, DST, SERTAD4, F3, PHLDB1, RDH16, RAI14, INO80C, ABCC5, CXCL6, ADRB2, TMT1A, VSIR, CEMIP2, PGBD5, CXADR, MAP3K4, NR2F1, CHMP1B, TOM1L2, ZNF365, LRCH4, LAMA3, HIC2, KCNS3, RFX5, RGS12, SYNGR1, TPM1, IVNS1ABP, RGCC, RNF138, FILIP1L, SRC, WNT11, LPAR5, MAF, CITED2, PCF11, SF1, IGF1R, CARS1, TGM2, FGD2, LRRC20, KREMEN2, MPZL2, C2orf15, PARP9, CLEC2B, BCO1, GALNT5, CD55, MAP2, TNFRSF12A, IER3, GCLC, EPHB3, WNT4, STK17B, GPRC5A, SGK1, TSC22D1, ARHGEF18, HOGA1, S100A2, MYO9A, BLOC1S2, PELI2, FOXA1, TP63, KCTD11, BCL6, CEL, LPIN2, CDC25B, DYRK2, GCLM, MRTFA, HES6, HS3ST3A1, SLC20A1, CGGBP1, IFI16, XYLT1, KIAA0513, MAP2K6, E2F7, UAP1, SERPINE2, CCNA1, FOXD1, CDK20, GNA15, SH3BP1, ETS2, HOMER3, FAM107B, MFSD12, ASAP2, HS3ST2, BMPR2, KLF4, TMC7, ALOX5AP, TES, MEAK7, ETV5, GADD45B, ASAP3, SCNN1A, SBK1, STK39, RNASE4, TRIM6, IDH1, ANXA8L1, RIPK4, VMP1, FERMT2, DACT1, MT1H, PRDM8, RAD51C, RGMA, TOX2, INAVA, RNF213, DLX5, GPRC5C, VANGL2, TFAP2A, PRSS3, RUNX1, HOXD11, NFKBIZ, RNF217, COL27A1, MMD, CAMK1D, NRG4, GADD45G, LMTK3, PDXP, FABP5, LRAT, GJB6, KLF6, VAV3, SOX9, MAP3K8, PROC, INPP4B, ITGB7, MAL, ZGPAT, IFIT3, ANTXR2, RTTN, SLC27A1, DLC1, PAG1, TRIM31, JADE2, AMOT, PHACTR3, CPEB3, PTPRR, RALGPS1, ASIC1, THBS1, PLAC8, TGFBR3, S100P, CYP24A1, MARCKSL1, LGALSL, GRTP1, SAMD11, JUNB, ABHD6, WDR47, GBP6, DUSP10, SLC16A3, TTPAL, ANLN, PLPP1, ID3, MLXIPL, SPSB1, GPD1L, TGFB2, NOTCH1, SLCO4A1, BID, CD70, CGB5, DLK2, FBXL16, CYP1B1, ERBB3, PRNP, PTGFRN, CDKN1A, CCND1, BNIPL, TM4SF1, TXNRD1, ELL2, DNAJB6, PRRX2, KIAA1549L, SMAD7, SERPINB8, CDKN1B, NGF, EAF2, JAKMIP3, CD7, GNE, PTPRE, TGIF1, STARD13, SNX29, GADD45A, PTPRB, ACAA2, NAV3, PPFIBP1, B3GALNT1, NAV2, BPGM, COL4A1, SLC25A42, CCN1, PTGER2, SOX7, F2RL1, ADGRG1, NIPAL1, PRODH, TGFBI, PAK6, WFDC3, CDCA7, RETREG1, IRF2BP2, CCM2L, CHMP6, CBR3, PLPP3, SETBP1, TNFAIP8, MYO1G, IL11RA, FGFR3, PIK3C2B, DENND2B, ANG, APOLD1, TNFSF9, ERN1, STK40, ARHGEF19, CDK9, CMTM3, TJP3, TRAFD1, OAF, SLC35F2, HSF2, CGB1, CST6, KLK3, LYPD1, LARGE1, SLC13A5, PRSS8, SPTLC3, MUC1, WNT3, BMAL1, ACSS1, TBC1D9, OLR1, NECTIN4, PAQR7, ALDH3B2, EDN1, REM2, LARP6, NOCT, RAPGEF1, SH3RF1, MT1E, CORO6, ULK1, AFAP1L2, MYADM, TCEAL1, IL1RN, JAG1, TMEM139, IL1A, PLD1, RBMS1, NCEH1, BIRC3, KANK4, BMP6, RPS6KA2, ETS1, SUSD1, TRERF1, GPNMB, PTPRK, FXYD3, COL9A2, KRT16, KLK6, PHLDB2, MTCL2, RNF207, RAB31, C6orf141, MYB, GRHL3, PUS10, ATF3, DSC2, GABARAPL1, ELF3, ABCG1, FGD3, ADRA1B, ODC1, PLEK2, PAWR, GUCA1B, BTBD7, NMU, BIK, MMP9, DNAJB9, CCDC51, TRIM38, HEY1, DYNLT3, CYBRD1, E2F2, PPP6R2, LITAF, KIF13B, ZNF296, MBP, KCNT1, C14orf132, IRS1, NRIP1, LBH, GPER1, COL1A1, RGS7, BNC1, ADM2, CCDC85A, GOPC, AVPI1, IL6R, PRR15L, LAMB3, GSDMB, NFIL3, SPIRE2, BASP1, TLN2, ILDR1, TRIOBP, DAPL1, RAB26, SMOX, TMEM125, ANKRD22, KLHL3, GPR87, RAD9A, GSE1, PYROXD2, IFIT2, ABL2, ID1, HOXC13, JAG2, CLDN1, PPARGC1B, STX3, FURIN, ALKBH8, TRIB1, COL16A1, SNAI2, LRRC8C, TCEAL9, TMEM234, NUAK2, SFN, GBP2, PAPPA, DOCK5, XBP1, MMP13, CEBPD, RAB11FIP4, HOXA9, SEC14L2, SLCO2A1, CSRNP1, IRF6, SALL4, RTKN

Column: pone.0014272.s008.xls-12h_TGFb-HGNC_gene_symbol
Genes (1587): TPST1, NPAS1, F2RL1, ITGAV, FYB1, TNFSF10, FILIP1L, ANO8, GMNN, SLC27A2, IFT38, RAB24, PPIL1, ELL3, COL27A1, ARHGDIA, PPP1R14B, NANOS1, PPP1R13L, MCM5, NEIL2, STARD5, SNAI2, TGFB2, RMI2, PLAUR, PLA2G4C, FAM81A, TRAM2, IRS1, WFDC2, CMTM3, FOXRED2, PHF13, PKP1, COL18A1, PDE7A, PARVA, PFKFB4, CD24, PSG9, RIPK4, LYPD1, AMACR, SARS2, COL1A1, SOX9, TARS3, MT1E, FHOD1, VEGFC, NUSAP1, RPTN, ITGB7, FURIN, WDR19, GM2A, TAGLN, RDH16, GOLM1, ALDH3A1, PARD6A, CDC42SE1, VSIR, PMEPA1, GLS, KLC3, TMEM165, NUTF2, VIPR1, NANOS3, PPFIBP2, ZNF165, RFC2, MOB3B, KCTD11, SEMA3A, DAGLA, CCNB1IP1, LRIG3, ORC6, SLC2A6, ACTA2, MUC20, RAB17, SASH1, THNSL1, BKGD, GALK1, TMEM45B, IFI16, PARP9, PBX1, BMF, GALNT18, ZNF532, CALD1, MAL, E2F2, TUFT1, SMTN, CLTB, ODC1, NOTCH1, TRIM6, TMEM143, TCEAL1, PTPN21, ITGB6, MGAT2, KNTC1, MAP3K8, FABP5, HELLS, PLCD3, STK17B, AJUBA, RTN4R, KLHDC9, UNC93B1, NEURL3, PICALM, MYO1C, CENPP, SIRT5, CYP1B1, CLDN7, ANLN, HOGA1, SBK1, NGF, KCNH3, TADA1, ZNF668, NGB, HYOU1, PGM2, GLUL, GALNT12, ATP6V1B1, GAB2, MPZL2, SLC7A7, PLPP1, PTHLH, FAXDC2, DNMT1, LIPA, CHTF18, ALOX5, CYREN, ELF2, IFIT1, MARVELD3, RETSAT, CCDC3, WFDC11, LAMA3, SPRY2, MTMR11, WDFY2, EZH2, PTGS1, PPP3CA, DNAJB6, OAS2, SAMD11, POLQ, CRYBG2, LIMA1, HMMR, ERO1A, DHX9, CYP3A5, HMGCS1, TNFRSF1A, RAB40C, OLFM4, IGSF9B, MTMR3, RRP7A, GPRC5C, TAPBPL, TTYH2, CMKLR2, GPRASP3, HOMER3, DIPK1B, DLX1, UPF3B, UHRF1, ZMYND8, CFB, CARHSP1, DNAJC3, DBNDD1, TPPP3, LDAF1, PPT1, PHLDA2, HEXIM2, RFC3, ATP13A2, PTAFR, GRAMD1C, CNN3, TBC1D19, COL12A1, CCDC28A, CHPT1, PARP10, CPM, SLC43A3, CDIN1, PELI2, TAF6, MTHFD2, TUBB6, SLC15A3, GRAMD4, THSD1, MND1, MTUS2, KRT15, REEP6, KCNK1, SERPINB8, SSBP4, PNPLA7, PNMA1, SNCG, EBP, SLC8B1, CLCA2, CSRP2, CHMP1B, ACOT9, STOM, ZNF16, ACTN1, RFTN1, BLM, CREG1, CLDN11, PRIM1, PIR, NETO2, CTPS1, HOXC13, KPNA2, ARL14, KLK3, PPM1H, LRATD2, NUDT16L1, FHL2, SIAH1, CSNK2A2, ATP1A1, TUBA4A, PCLAF, LIG1, RAB30, GRB7, PTGER4, APBB3, PLAAT3, COQ8A, ACOT11, BNIPL, PAQR7, PSMC3IP, FOXH1, ATF3, LY6E, CKAP4, SERPINE1, SERPINB6, ASPHD2, ANXA9, AMDHD1, FBLN1, PPT2, PDGFB, NDRG1, LRCH4, FAM234A, POMT1, LFNG, SERPINB2, ATOSB, S100A13, MANF, CNKSR3, TESK2, NEBL, XRCC3, CCDC80, SSPN, UBE2L6, ZMYND15, CDV3, CD86, FAM43A, GARIN5A, SIRPA, PDIA6, INAVA, RASD2, DUSP11, PRSS22, ACLY, GNA15, RGS20, MSH5, FBXO32, PRSS2, RTTN, TSPYL2, CGB5, SEMA6D, TMCC1, TNFRSF12A, C2CD5, BMAL1, SNX29, ANKRD22, PTGS2, TNNI2, WDR76, CDCA7, ZNF296, WNT3, VMP1, ABL2, GAMT, ACTR3, HRK, CHAF1A, NRG2, RNF126, BZW2, CTBP2, AKR1C2, MSLN, CAVIN2, SNX24, BUB1, MYO5C, REP15, RPAIN, OVOL2, ETS2, CHEK1, MICALL1, DOCK5, SLX1B, CDK4, MAOA, DEPDC1, COL4A1, VAMP1, RAD51D, MAF, DDIT4, GADD45B, COBLL1, CTSA, RFLNB, ALDH16A1, SLC68A1, MCM4, PLEKHF2, C9orf152, SERTAD4, CHAF1B, SLCO4A1, MT1F, NGEF, PTPRU, LAMC2, DOCK9, GPHN, U2AF1, ARHGEF3, ATXN7L2, RGS2, BMPR2, KATNA1, AMDHD2, CAP1, KIAA0513, BHLHE41, FGD3, FRYL, RAB25, MUC1, OLFML2A, INPP5J, ANXA8L1, ZC3H12A, ASNS, RAB9A, TNC, CASP9, TCEA3, BRD8, UBA7, CAMLG, FLOT2, SLC29A1, CXCL16, DUSP6, MSMO1, SLC7A11, ANXA2R, PRKCA, PRNP, AOPEP, CAV1, TMEM154, CMTM7, PAICS, TRIM32, EIF5, FXYD3, FOXQ1, PRKCH, ALDH6A1, SFRP1, KLK7, ANKMY1, HROB, TMPRSS4, CORO6, PLS3, KIAA1671, HPGD, CBR3, ASB9, CNN2, RFC4, PIM1, CRELD2, CLCF1, STEAP3, EBPL, RPS6KA2, ALDH1A1, GOLIM4, RNF152, AQP10, ANTXR2, FAM111A, LIMS1, GGA2, EPN3, NDRG2, PLEKHA7, RAB26, C2orf15, GSDME, GJB6, RLF, C1orf35, SYTL3, ZFP36L1, MBP, GDPD5, TRIB3, JADE2, SIPA1L2, COL4A2, NIPAL1, RAD51, SYTL2, ARHGEF10, TMEM106B, ATAD2, TNFRSF11B, RGS12, FRAT2, HOXA2, GAREM1, RUNX1, IDH1, FTH1, MYOF, NACC2, PRSS3, CCNA2, ST3GAL5, GATA2, UNG, ZBTB43, SLC38A5, RBMS1, MSN, MYOM2, CDKN2AIP, PAPSS2, RPP25, ERRFI1, IFIH1, PLEC, ADGRF4, TGFA, B3GNT6, NCEH1, PGBD5, MMP9, COQ10B, S100P, MCM10, SMAD3, BRI3BP, WNT5B, MAP3K5, APOBEC3B, PROCR, MT2A, PRXL2A, WARS1, ST6GAL1, SCNN1G, TNFRSF21, ADHFE1, CTAGE6, PDLIM7, PHF19, CDC42EP3, ZBED5, TMC7, TGIF1, TCF12, APCDD1L, PCBD1, ELL2, C1orf54, TBC1D8, MFSD2A, ADD3, PIM3, ZSWIM4, YARS1, SLC4A7, NT5C3A, TGFBR3, SCNN1D, TRAPPC2B, SAPCD2, SGF29, TMEM63A, RYR1, EIF5A2, SRRD, SERPINB3, SOST, FAM241A, MYADM, INPP4B, GTPBP8, NRG4, PIERCE1, ACAT2, RBL1, ETV4, TRIM38, CDC42EP4, TTPAL, PIK3C2B, CENPK, TMEM171, CPEB3, TCF4, FERMT1, VSNL1, CD59, EEIG1, DSC2, FOXA1, CCL2, SMYD2, MSANTD3, RAB40B, NOCT, SLC1A3, CCND1, HSPA5, MATN2, TSPAN6, ORC1, TIMELESS, MN1, SPOCD1, PTPRR, IRX5, FST, TMEM37, ZSCAN16, OSBP2, MLKL, TIMP3, ALDH3B2, RRAS, MCM6, JADE1, MCUB, NAV3, IFITM1, CDA, OAS3, PPP1R13B, IVNS1ABP, LPIN2, VWF, D2HGDH, DUSP28, KCNB2, DTL, SLC39A2, TMEM51, SLFN11, RRM2, ADGRA3, KRT17, PARP14, GPSM1, PRKCD, IFIT2, HSPB3, MLXIPL, GNE, SPATA7, LRRC37B, ADGRV1, C1orf74, CASP1, ZNF512B, CLDN23, CDK6, OCEL1, SNRNP25, EXOG, C21orf58, CDKN1A, MT1G, ASAP3, POU5F1B, HOXD10, MSC, CITED4, NT5E, CCDC106, PLA2G10, CLCA4, TBC1D3G, TMEM144, LARGE1, TRAFD1, ACTB, ABHD17B, SCGB1A1, ALPP, TUBAL3, MAP2K6, IER5L, PANX1, PIEZO1, GMFB, MIMS2, ABTB2, NOTCH3, PARP8, SPON2, CDC45, LAMB3, ARHGEF5, LXN, MAP1S, LIMK2, ACSL4, PMS2, ANXA2, MUC16, FAH, SH3KBP1, CYP26A1, CYP3A7, PTGES, MUTYH, TSPAN4, HOMER2, KLF2, CAMSAP2, AQP11, MAP4, IGF1R, SAMD9, TLCD3A, CEBPG, MARCKSL1, PLPP2, NAV2, PAPPA, SERTAD1, SMG9, CEL, FGD2, MORF4L2, ITGA2, C11orf52, SULT1A4, GAD1, HMGB3, PFKM, CNFN, PYCR1, CEMIP2, ZWINT, ACSS1, IRF1, ABCA13, SLC29A3, CLIP3, H2AC25, GCLM, ME3, NEURL2, TIPIN, BHLHE40, SLC35A1, PPRC1, GINS2, CST6, MAL2, ARID3A, SMAD7, PLSCR4, FCRLA, ZNF35, MAP2, DNASE1L3, SLC36A1, SHANK2, NUAK1, LYLDT1, CTNNB1, RAD54L, ZNF581, CDC25B, SPAG1, BARD1, TAGLN2, AEN, HOXA5, TJP3, MAP1LC3A, PLAAT4, TPM1, ADAMTS1, BAMBI, EPS8, KIF11, ADAM19, TRIM29, WDR47, RAC2, NDST1, PLCXD3, KLF13, CAMK2G, PHACTR3, TSHZ3, EDN1, SNRNP35, IPPK, CAMK2A, RYR3, GALNT1, TP63, FBXO5, ALPG, CCNE2, SLC27A5, DAPL1, TNFAIP8, GRTP1, ITGA6, CRABP2, BTN3A2, CATSPERE, ARL15, GFOD1, SFN, CYP2E1, KRT81, MISP, ATF4, CYTH1, CFD, CLIP2, PTPRB, PDGFC, LCN2, TNFAIP2, MBOAT1, LGALS7, FAM24B, CDT1, DUSP14, ANKRD20A1, RMP64, IER3, PIK3IP1, XYLT1, MTHFD1L, SH3GL3, NFASC, GCLC, HCAR3, RHOD, BCL6, SERPINB1, SGK1, C1GALT1, TIPARP, CNNM3, ENC1, TLR5, PCBD2, WFDC10B, EPB41L1, RHBDL1, C6orf141, DFFB, WNT7A, SIAH2, PRRT2, TERF1, DNAI7, ADGRF1, SLC25A23, SLC67A1, CGB8, CBX7, ORMDL2, TPRN, MAMDC2, PAM, PTS, INSIG1, ILDR1, KIF3C, SRXN1, RNASEL, BEX3, BASP1, ARPC1B, MAPKAP1, ACER2, HCFC1R1, ANOS1, CEBPA, PITRM1, EPHX2, ALDH7A1, RDH13, FLRT2, SLC7A1, AARS1, DENND2B, KLHL3, IL37, CITED2, PNLIPRP3, SLC5A3, STX2, DHRS2, TGFBI, PPP2R2D, PPP2R2C, SLF2, HIKESHI, INPP1, CTSH, ZNF365, PTPRK, TNFAIP1, KAT2A, SLC25A13, MMP1, PRR15L, IDI1, TRAP1, TBC1D3B, XBP1, TRIM31, HOXC8, LRRCC1, NMU, TRIO, POLR1E, WFDC3, NIBAN1, HIGD1A, KRT3, STMN1, LHX6, TSC22D3, LRP8, TUBB3, CLIC4, TRIM25, RASAL2, TMT1A, TRERF1, SYTL4, BAIAP2L2, NAAA, DHRS3, IFNE, DIS3L, GNA12, MATN3, PTGFRN, PPP2R2A, CAMK1D, SSH1, SMOX, MALL, SULF2, PKD1L2, TSPAN1, MTURN, CLEC16A, NEK2, TMEM62, ADTRP, POMT2, FERMT2, ZBTB8A, RAD51AP1, MINDY1, PRKCE, YWHAB, ARF4, TUBB4B, ISYNA1, RHOV, PARP3, TGM2, PSAT1, HTR7, NASP, SERINC2, FABP4, PHLDB2, SETBP1, TYMS, NCAPH2, SQLE, MXI1, BEX1, LIAS, GRB10, SGPP1, JUNB, TMEM88, GINS3, PTTG2, GALR2, CDK14, FBXO15, TCEAL3, ZNF319, HOPX, S100A4, TMEM138, LIPG, PDZD2, MAP4K4, GBP2, RASSF5, KCTD12, TRPV6, MDGA1, SOWAHC, PPP2R2B, ASIC1, AMMECR1, PRELID3A, PROC, SRSF8, PID1, ELF3, CENPM, ARSI, F3, SPIRE1, ASAP2, MAPK6, CNTNAP2, SRSF3, DLC1, TRIP13, GCHFR, SLC7A6, SLC1A5, DNAAF3, IRF6, CD151, VASP, AMY1B, RETREG1, DEPDC7, CDKN2B, ID3, NMRK1, CGB1, FSTL3, NR4A2, MCM7, EGR1, DMRT2, MST1, SNX19, OAS1, LHB, ELMOD1, KLF11, KRT7, NLRP1, ZNF519, TROAP, LCE3E, ZDHHC1, CYP4B1, MECOM, TMEM237, UBASH3B, JUN, PPIL3, ZNF425, CAPNS2, RAP1GAP, SDF2L1, DBP, OAF, PDPN, LGALSL, STX19, SSBP2, CYB5A, MMP25, JUP, SUOX, RHOB, DLX5, ING1, ATP2A2, SLC7A8, FN1, SERPINB4, ABHD11, STK39, CHAC1, CENPU, TXNIP, ABHD3, TUBA1A, DEGS1, PGRMC2, RIOX1, SERPINE2, HERC3, RTN4, CYP1A1, PKMYT1, HERC6, GADD45A, LRRC20, CDH5, ETV5, SLC25A19, CDK5R1, ADM2, SPHK1, PALLD, SRC, SERTAD2, LPCAT3, MNS1, NR2F1, UEVLD, CDKN2A, CREB3L2, NAMPT, ICAM2, CREG2, FRMD5, ASS1, SLC25A10, GPR37L1, RTP4, RPS6KA4, CREBRF, MCEE, DSE, ZNF30, POTEM, TNNI3, LPXN, PPP1R10, CGN, SLC1A4, RAD9A, OARD1, TOP1MT, HSF2, C14orf132, SLC24A1, KDM1A, BIRC3, SYNDIG1, ITPRID2, PPP1R14C, OCIAD2, IFIT3, GRHL3, FLRT3, RAB31, HECW2, LETMD1, TIGAR, TARS1, LRRC8E, RPS29, TUBB2A, GGCT, IGFBP2, NPL, CCNE1, LAT, SPRR1A, CBS, DYNLT3, ARHGAP11B, AKR1B10, HABP4, GADD45G, CDC25A, AMD1, BCAT2, PSMB9, MTHFD1, SOX4, NOXA1, CDCA5, RSPH1, SPRED2, KLC1, CROT, SKIL, TOM1L2, COL5A1, KLF6, IFITM3, DENR, FAM13A, MFSD12, NME1, IRF7, ZBTB25, GBP6, HAS3, CRY1, CARD10, ORAI3, NCF2, MT1A, TRAPPC9, PLEK2, SGSM2, FLG, PRMT2IP, EEF2K, BPGM, POFUT2, ANXA11, PXMP4, MRPS6, FAM167A, WWOX, COMP, GPER1, SPATA13, MATK, ABCC5, IGFBP3, TUBA3D, MBOAT2, CCDC91, ARID5B, GSR, BRCA1, PORCN, NUDT6, AOAH, SLC2A11, AGTRAP, KANK4, FANCL, FTSJ1, ZNF467, ARHGAP23, FEN1, DLK2, MCCC1, CD14, HPDL, NDC80, ASF1B, AMOT, HCAR2, ATF5, GBP4, DIO2, SLC25A24, MT1X, SREBF1, PPIC, PFN1, ACER3, CIRBP, NFKBIZ, SCARA3, CD70, ARHGEF16, ABCC3, NTHL1, FCMR, PDE5A, JAG1, VTCN1, EXO1, NMI, SOD2, KLHL24, CSRNP1, FANCI, WNT4, TXNDC5, S100A3, FOXD1, MICALL2, LPCAT2, RGCC, LDLRAD1, KIF18A, RALGDS, ARID3B, DHRS9, MPPED2, NRAS, CLINT1, RAET1G, MAP3K2, KRT13, DST, CLDND2, ANO6, PRODH, RNFT2, LRRC8C, TRIM2, IL1A, PAWR, RND3, LRRC75B, TRPV1, KRT6C, REPIN1, BNC1, CCNA1, LCAT, KCTD3, PCED1B, CDCA7L, TPM4, TMEM45A, ITGB4, SETD9, PLPP3, FANCD2, MYLIP, PLAC8, ATP6V0E2, IMPA2, NMNAT2, SLC12A6, FUT4, IL11, PREP, MDK, MCRIP2, TSC22D2, ERBB3, DPYSL3, HACD1, KITLG, GPC4, UGT1A6, PCSK5, RNASE4, TTC39C, ENDOD1, SAMD1, SPACA9, TTLL11, RNF207, MAPRE2, SCHIP1, C5, TCHH, HMGB2, PLK2, ZBED2, PXN, LCE3D, KIF20A, CD55, INO80C, HEG1, ACVR1, CALML4, KRT16, WIPI1, NFRKB, STIL, DSN1, EFNB3, MYB, TMEM116, LPAR5, ARHGEF4, POLE4, KREMEN2, TLN2, KLF4, SLC27A1, P4HA2, DYSF, SLC37A2, MET, RNF128, LEMD3, EAF2, CD320, DCBLD1, SCEL, IL11RA, MICAL1, NEDD9, RAI14, PRR5, SCNN1A, PCNA, SFXN4, VAV3, CWF19L2, ZCCHC7, MLLT11, SOX7, HIP1R, RAB32, PSMB10, CBX6, MAP3K4, C3orf52, FMNL2, FBP1, SLC6A15, SPRR1B, HEY1, RPS15, AMY1A, ABCB9, RALGPS1, SMCO4, NFKBIA, RBM33, KCNG1, NCAPD3, TMEM125, CHST3, H4C14, STEAP4, ODAPH, LACTB2, ING2, SEMA3C, SPOCK1, RAD51AP2, ID2, UAP1, EGFR, HSPBAP1, CEBPD, COQ7, BEND6, TNS4, KRT6B, PARD6G, SRGAP3, CYP39A1, PCDH7, VASN, BCO1, DCUN1D5, HES4, HOXD11, PRSS23, SIRT4, IL4R, KRT4, CD82, ITGB1, ATR, THBS1, MTMR9, SLC39A14, BMP7, RASSF9, MCM2, SEPHS2, NECTIN4, MX1, MEGF9, NCOA7, SPRED1, MICAL2, HSF2BP, TRAM1, TIMM8B, ID1, HS3ST2, CDH4, RAVER2, ANXA5, CCN2, ATOSA, ADGRG1, IL1RN, GCAT, POMGNT1, THEM6, PHLDA1, CYP26B1, INKA1, GPD1L, FKBP1A, NRM, POLE2, ICAM3, AKR1A1, DKK3, BLOC1S2, TGM1, CDC14B, TTK, DNAJB9, KRT19, CYBRD1, PCK2, ADAM8, RTKN, ACAA2, AURKA, TH, LARP6, RIN1, OXR1, YPEL3, IRX3, TMEM53, VAV2, DAPK1, GABARAPL1, MAD2L1, ADGRE2, PARP4, CIDEB, TLNRD1, SLC47A2, CTH, TRIB1, PHLDB1, NHLRC3, TRIM47, COL16A1, ARHGEF19, PILRB, SLCO2A1, ZNF395, EGFL6, TRIM22, SLC13A5, ACACB, REEP1, RDX, BTBD7, SOCS2, CD44, PDIK1L, ATXN1, SOX13, DACT1, RNF217, TMEM139, NFIA, ITGB5, JPT1, TUBA1C, SAMD9L, TEDC2, MMP10, EXT2, AVPI1, BAIAP2L1, MMP2, NFIL3, SMIM14, CDH2, CYP4F3, UGCG, ERP27, CLEC2B, NCS1, LMTK3, HNRNPAB, MVD, SPTLC3, TSLIG3C, STON2, SNX33, GALM, KIF21A, FOSL1, PPL, DEF8, AMTN, DRAP1, DEFB1, IGFBP7, PER2, MKNK2, SFR1, KRT1, GJB2, LBH, KLF9, FIBCD1, PHTF1, CXADR, MCM3, PYGB, CLDN8, ITGA5, HBP1, CRB3, SEMA3F, ALOX5AP, PNKD, ALDH3B1, DOCK8, HS3ST3A1, COL4A6, ARNT2, CCN1, CLTRN, CYP4F12, ITFG2, ACKR3, S100A2, KDM6B, KCNS3

Column: pone.0014272.s008.xls-2h_siRNA-HGNC_Gene_Symbol
Genes (346): NCOA7, WNT10A, ACKR3, ARHGEF18, CSRNP1, NRIP1, ZNF653, STARD5, AVPI1, STRA6, PFKFB3, ARID5B, FSTL3, IL1B, PDLIM4, BLOC1S2, VIPR1, FAM170B, TRIM56, RGS2, MEGF9, FUT4, CCN1, STAT2, IL11, SOX9, CYP3A5, JUN, NEDD9, CROT, SEMA3A, CYP27C1, NFKBIA, COL1A1, PMEPA1, WNT4, ELF2, CHAMP1, WNT7A, ANKRD22, SEC14L2, HS3ST2, ALOX5AP, OSR2, UPP1, CHST15, TFAP2A, COL18A1, MAFB, FST, ARAP3, NCS1, KANK4, TNFSF9, HOMER3, RGS12, CGB5, PROC, PHC2, DIPK2A, BMP4, CYP26B1, JUNB, LRRC8E, CHST3, PRRX2, RAB40B, PALM, SPHK1, AEN, SMOX, TXNIP, HILPDA, RIPK4, XYLT2, TFEB, CDKN1B, RDH16, HOXD11, PLEK2, LTO1, BHLHE40, ULK1, CEMIP, TGM2, CHAC1, POLR1G, NET1, IRX2, ZSCAN2, TADA1, LIPG, RASL10A, VEGFA, VAV3, CCND1, NACC2, GNE, KIF13B, RARA, SEMA6D, DLL1, MCL1, NR2F1, RASD2, STX3, C1orf74, PROSER2, KLF5, SESN2, LFNG, IRAK2, IRF6, TENT5A, CCDC51, FOXD2, DAAM1, FOSL1, FAM20C, IER3, TLE3, MYEOV, SLCO2A1, NGEF, INPP5E, NANOS3, ATOSB, RTKN, PDXK, AQP11, SGK1, FGD3, PLAUR, PDP1, HEY1, RHOV, IGFBP3, LEMD3, ETS2, PITPNM1, NDRG4, ACP3, DST, HSF2, RGMA, NBPF1, HAND1, SLC16A3, CMTM3, COL7A1, STX11, IFIT2, CST6, SERPINE1, FOXH1, CDKN2B, LRRC8A, KRT17, OTX1, CREBRF, CRACR2B, ANKMY2, PEX13, BAIAP2L1, METRNL, CCDC120, MXD1, PTHLH, EPN3, TMEM88, CCN2, TNS4, HBEGF, PNMA1, PPFIBP2, GADD45B, CYTH1, ELL3, NAV2, PLPP3, ELF4, RNASEL, CPEB3, ARRDC2, EFNA1, ACOT11, DYRK2, XBP1, ERBB3, PTPN1, CLCF1, TNFSF10, CNTNAP3B, STX19, MDGA1, TOM1L2, AKIRIN2, CCNA1, ZMYND8, ABTB2, ARID3A, OSBPL7, WNT11, IRX3, PRR15L, PGM2L1, AFAP1L2, IRX5, CDK5R1, DENND2B, SIAH1, ARK2C, ARL6IP5, LCAT, IRF2BP2, HSPA12A, GNA15, FRMD4A, HEG1, PDGFB, PHLDB1, DVL1, ZNF503, CCM2L, PTPRB, HIC2, ADRB2, ITPRIP, CAPRIN2, CSNK1D, KCTD11, CDKN1A, FAM217B, LPIN2, LPAR5, LTBP3, SMN1, FAM43A, SERTAD4, RNF39, TSC22D1, MISP, CORO6, LRRC8C, CLDN8, ZFP36L2, ZNF816, ITGB5, SOX18, MAP3K9, PPP1R13L, SACK1A, INTS6, INSIG1, ZCCHC14, ZNF30, NGF, TMC7, TOX2, MYC, PIEZO1, MFSD2A, GBP6, SPTSSA, WNT5B, RCL1, FGD2, FNDC11, FOSB, GJB2, LARP6, MAP3K2, KANK2, ADRA1B, RYBP, MN1, SLC45A4, GJB6, STK40, PHACTR3, CCNG2, TAGLN, FOXD1, FURIN, PHLDA2, P2RY2, ZNF248, TLNRD1, ADGRG1, BNIPL, SLC7A6, TRIM47, RUNX1, S100A2, SNRK, CXXC5, LITAF, SPSB1, HRK, TRIM38, CITED2, ZNF232, BMF, PIM1, BNC1, OVOL2, CASZ1, WDR91, TSPAN4, MAP7D1, SOWAHC, BIN1, SYBU, PRDM8, MYADM, COL9A2, RNF126, COL16A1, LYPD1, KRT80, RNF213, BMAL1, FJX1, KLF4, PILRB, BMPR2, HES6, SLC35F2, LBH, VASN, HSPB3, MMP9, TGIF1, CEBPD, IGSF9B, ANXA2R, CD59, HEY2, BCL3, SMAD7, ZNF746, ZFPM1, MAP3K8, CCDC32, BIRC3, UBASH3B

Column: pone.0014272.s008.xls-4h_siRNA-HGNC_gene_symbol
Genes (402): TPST1, LYPD6, PAPPA, CGB5, FOXD1, PARP9, CORO6, CST6, RGCC, CHST3, TUBB6, RBMS1, PLEKHG1, PTPRB, DACT1, KIAA1549L, PDXK, MAP3K9, SLC25A29, CLDN8, RBM12, FNDC11, ALOX5AP, ZGPAT, TMEM131L, CDC42EP1, HOMER3, DIPK2A, LPIN2, TM4SF1, CCND1, NAV2, ID3, APCDD1L, CYP3A5, GNE, ACADM, MISP, BIN1, BCL6, IRF6, ATL1, RBM20, ADGRG1, HSPB3, RDH16, HES6, KRT17, CHMP6, CLEC2B, PPP1R13L, ABCC5, ETS2, MEGF9, CSRNP1, IRS1, IL1B, PMEPA1, ERI3, MYLIP, WDSUB1, CCDC28A, NFRKB, MYB, PPP2R2B, PNMA1, NEMP1, GMPPB, HILPDA, TGFBR3, CHAC1, STK40, ANKRD22, FST, F3, SLC35A5, MRTFA, NBPF1, ADRA1B, FURIN, ELF4, PIM1, NUAK2, C12orf60, FSTL3, GTF2IRD1, GSE1, HOXD11, OCIAD2, MARCKSL1, AKTIP, BHLHE40, SOX18, RAD51C, EHD4, PHF21A, IRF2BP2, ASB3, INO80C, ZNF395, MRPS6, ELL3, PCED1B, LBH, COL7A1, MAP7D1, TRAF3IP2, CDKN1B, JUNB, CYTH1, CNKSR3, SLC35A1, CDK20, TAGLN, SLC1A3, KMT5A, IFIT3, RGL1, BTBD7, GPRC5A, AVPI1, ACVR1, SFTPD, ZNF165, DNAJB6, SYTL4, IL11, EPN3, NANOS3, PRPSAP2, IER3, KCNB2, TBC1D16, TMEM234, RPRD1A, CYB5D1, SPHK1, IGF1R, ZFPM1, ZBED2, NGEF, DUSP10, SASH1, PLPP3, TSPAN4, WNT4, IFI16, COL18A1, MPPED2, SGK1, WNT7A, LRRC8A, IRX3, RNF126, MAP3K8, LYPD1, SLC35F2, CDH3, SLC16A3, DLX5, BMF, ZMYND8, CRIP2, RNF213, RUNX1, EXTL2, LARP6, GRAMD1C, RCL1, PAG1, ERBB3, WNT5B, TNFSF10, CHAMP1, CLIC3, CPEB3, MYO1G, KLF4, STX3, BAIAP2L1, NFKBIA, GNA15, BBS2, CCNG2, PHLDB1, GPER1, MTMR4, C9orf152, SPIN4, STXBP5, ADAM19, TAF10, KANK2, VAV3, SEMA3A, TNFRSF12A, SOST, IGSF9B, PPFIBP2, LAMA3, SLC29A3, JUN, ZFP36L2, CCM2L, PTHLH, AOPEP, CA2, SLC20A1, MICALL1, DAPK1, TMC6, ACKR3, SMAD7, CILK1, WDR47, BRD9, LAMB3, TNFRSF10B, MAT2B, CHMP1B, ACOT11, LGMN, ZBTB17, LHB, TRIOBP, ELF3, CGB1, FANCE, HPS4, GADD45G, ANKMY2, SMTN, COL4A2, NACC2, FAM170B, HS3ST2, PRRX2, RGS2, RHOD, TCEAL9, ZYX, DVL1, FHL2, BCOR, DYRK2, CMTM7, KANK4, VSNL1, STRA6, CCDC77, SFN, NCOA7, MGST2, BICD1, HPSE, LRATD2, RASD2, ABCG1, ZFAND2B, CCDC51, TOM1L2, TUBA4A, ATP13A2, TMEM268, TGM2, CRACR2B, STAMBPL1, RETREG1, BCL7B, CYP26B1, TMC7, DAAM1, TAX1BP3, FHL3, CITED2, DBP, CDC42SE2, SERPINE1, GPD1L, ACYP1, RAP1GAP2, CSDC2, MCEE, CEMIP, GFOD1, IFIT2, CLDN1, STARD5, CCN2, PILRB, PROSER2, SERTAD2, FOXA1, SETBP1, TNFSF9, ACAA2, PRSS3, MAP2K6, DENND2B, SEMA6D, GADD45A, HRK, SERTAD4, HIC2, PIK3C2B, VANGL2, WDFY2, CLTB, SERPINE2, CDKN2B, MLKL, CYTH3, ABHD10, RANBP3, BAMBI, CYP27C1, RGS12, ADGRG6, MTMR3, PGBD5, HYLS1, FANCL, ID1, COL16A1, SRC, BICRAL, TYRO3, MAP3K2, NAB1, COL9A2, ERCC1, MMP9, KLF10, PROC, HOXC13, COMP, INPP1, ULK1, MN1, MYC, E2F2, VASN, COL4A1, TLCD3A, SRGAP3, WDR19, NCS1, INAVA, MYO1E, MAP3K4, BMAL1, AUH, SAMD11, SOX7, SEC14L2, IGFBP3, FRMD4A, ARHGEF18, CEBPD, ADRB2, DHRS9, SLCO2A1, MAF, SH2D4A, BIRC3, TRERF1, MEIS2, DST, SOSTDC1, LGALSL, IFIT1, RIPK4, CHFR, CAPRIN2, NEDD9, PTGFRN, METTL3, STARD3NL, TCEAL8, OSR2, COL1A1, ATP2A2, CROT, MICB, CLIP3, PRR15L, BTN3A2, CXADR, RASSF5, GJB2, ARID3A, SACK1A, CMTM3, ELMOD1, TXNRD1, MYADM, NET1, RHOV, INKA1, OAS1, TGFB2, VIPR1
